Paper: PMC4436250
Gene lists read by software from the paper's tables and supplementary files (Rummagene). Names were converted to human gene symbols, whatever the organism studied; row order is not kept.

Column: pone.0127058.s004.xlsx-HDAC_ScriptaidDelta24RGD-Probe_Illumina; pone.0127058.s004.xlsx-HDACs_LBH589Delta24RGD-Probe_Illumina
Caption: evaluated whether specific molecular characteristics of the various GSCs were associated with HDACi/Delta24-RGD response (**S1 Table**)  The correlation data of responses to HDACi/Delta24-RGD and molecular characteristics of the patient-derived GSC cultures, including TP53 mutation status, HDAC gene expression, Rb-pathway gene expression, and integrin gene expression levels.(XLSX)  Click here for additional data file
Genes (11): HDAC7, HDAC6, HDAC4, HDAC2, HDAC8, HDAC10, HDAC3, HDAC9, HDAC5, HDAC11, HDAC1

Column: pone.0127058.s004.xlsx-RB_pathway_ScriptaidDelta24RGD-Gene
Genes (9): ANAPC11, CCNA2, PTTG2, CDC16, CDK6, PTTG1, PRKDC, GADD45A, ABL1

Column: pone.0127058.s004.xlsx-RB_pathway_LBH589Delta24RGD-Gene
Genes (17): MCM5, MAD2L2, ZBTB17, RBL1, CDC25B, CDK6, ATM, CDC25C, CDC16, CDKN2C, TTK, CDKN2B, E2F2, CCNE1, MCM7, PTTG1, CCNB1
